Paper: PMC8622940
Source: Rummagene, which extracts columns of genes from supplementary tables. Genes are given as human symbols even where the study used another organism, and not in the table's order.

Column: genes-12-01773.nxml--Unnamed_6
Caption: (GWAS) [65] and epigenome-wide association studies (EWAS) on peripheral [66,67,68] or central tissues [69,70,71] (**Table 1**)  Overlap of genes linked to autism spectrum disorder with differentially methylated regionsMMS22LNRG2+NEDD4LPRKAR1BFRMD4A
Genes (5): FRMD4A, MMS22L, NEDD4L, NRG2, PRKAR1B
